Paper: PMC11607358
Gene lists read by software from the paper's tables and supplementary files (Rummagene). Names were converted to human gene symbols, whatever the organism studied; row order is not kept.

Column: 41423_2024_Article_1232.nxml-Table_2-Target_molecule
Genes (5): CCR5, CXCL12, CCL2, CXCR4, CCR2

Column: 41423_2024_Article_1232.nxml-Table_3-Target_molecule
Genes (7): TLR3, STAT3, CD47, CD40, TLR9, TLR8, TLR7
